Paper: PMC7492898
Gene lists read by software from the paper's tables and supplementary files (Rummagene). Names were converted to human gene symbols, whatever the organism studied; row order is not kept.

Column: ECAM2020-4863015.nxml--Core_gene
Caption: core genes to the active ingredients with high mutual affinity results is shown in **Table 3**  Molecular docking of core genes and active componentsESR1ARALBNOTCH1ERBB2IGF1R
Genes (6): ALB, AR, ERBB2, ESR1, IGF1R, NOTCH1
